Source: Rummagene, which extracts columns of genes from supplementary tables. Genes are given as human symbols even where the study used another organism, and not in the table's order.

Genes (5): SPP1, BMP2, COL1A1, GAPDH, VEGFA
Column: medscimonit-20-2394.nxml--PCR
Caption: against endogenous GAPDHs for related gene expression. Primer sequences for qPCR are listed in **Table 2**  List of PCR primersCOL1A1BMP2SPP1VEGFGAPDH

Paper: PMC4251546
